Paper: PMC12488317
Source: Rummagene, which extracts columns of genes from supplementary tables. Genes are given as human symbols even where the study used another organism, and not in the table's order.

Column: IJI2025-1083543.nxml-Table_1-Receptor; IJI2025-1083543.nxml-Table_2-Receptors
Genes (7): P2RX6 P2RX1 P2RX5 P2RX7 P2RX3 P2RX4 P2RX2
